Paper: PMC11167079
Source: Rummagene, which extracts columns of genes from supplementary tables. Genes are given as human symbols even where the study used another organism, and not in the table's order.

Column: fimmu-15-1401683.nxml-Table_1-GENES_INTERESTED
Genes (27): AP1S3 BEND3 CACNA1D CASKIN2 DGKI DIAPH3 ECPAS ENTPD7 ERI1 GOLM2 HEATR1 HERC6 HIVEP3 IGSF3 LRRC75A MAP7 MAP7D2 NCAPG2 POGLUT3 RBM19 SLC12A2 SLX9 SVIL TCP1 TUBGCP5 UTP4 WWOX

Column: DataSheet_1.docx-0-T_Cells_Phenotypic_Charactarization_Allogeneic_Exhaustion_and_Cytotoxic_assays
Genes (8): CCR7 CD2 CD4 CD8A EGFR FAS HAVCR2 LAG3
